Paper: PMC10996732
Gene lists read by software from the paper's tables and supplementary files (Rummagene). Names were converted to human gene symbols, whatever the organism studied; row order is not kept.

Column: nihpp-2024.03.27.24304974v1.nxml-Table_2-Cytokine
Genes (8): CCL22, IL5, IL10, IL4, IL13, IL7, IL1RN, IL2

Column: nihpp-2024.03.27.24304974v1.nxml-Table_3-Cytokine; media-1.docx-0-Unnamed_0; media-1.docx-2-Cytokine
Genes (9): IL10, IL5, IL7, CCL22, IL4, IL1RN, IL13, IL6, IL2

Column: media-1.docx-1-Unnamed_0; media-1.docx-3-Cytokine; media-1.docx-4-cytokine
Genes (10): IL2, IL13, IL5, IL1RN, IL10, EGF, IL4, IL7, CCL22, IL6
